Source: Rummagene, which extracts columns of genes from supplementary tables. Genes are given as human symbols even where the study used another organism, and not in the table's order.

Genes (270): A2M, ACACA, ACACB, ACAD8, ACTA2, ACTB, ACTG1, ACTN1, ACTN4, ACTR3, AGAP3, AHCY, AHNAK, AKR1B1, ALB, ALDH4A1, ALDOA, AMOTL2, ANKRD42, ANXA1, ANXA5, AP2A1, APOBEC3C, APOL2, ARF4, ARGLU1, ARHGDIA, ARPC1A, ARPC1B, ARPC2, ARPC3, ARPC4, ARPC5, ARPC5L, ATP10D, ATP1A2, ATP5F1A, ATP5F1B, C1orf35, C3, CALD1, CAPN2, CAPZA2, CAPZB, CASP14, CCT6A, CEBPB, CEP72, CFL1, CKAP4, CLTC, CNN2, COL1A1, COL1A2, COL6A2, COL6A3, CRYAB, CSDE1, CTSD, DBN1, DCD, DDOST, DDX17, DECR1, DNM1, DPYSL2, DSG1, DSP, EEF1A1, EEF2, EIF4A1, EIF5AL1, ENO1, ESRRB, FABP7, FAM120A, FASN, FBH1, FBN1, FBXL14, FH, FKBP1A, FLG2, FLNA, FLNB, FSCN1, GANAB, GAPDH, GAPVD1, GFAP, GFPT1, GJA1, GNB1, GON4L, GPD2, GPI, GSDMD, GSN, H1-5, H2AZ2, H2BC21, HADH, HADHA, HBB, HINT1, HLA-A, HNRNPA0, HNRNPA1L2, HNRNPA2B1, HNRNPAB, HNRNPC, HNRNPH1, HNRNPH2, HNRNPL, HRNR, HSP90AA1, HSP90AB1, HSP90B1, HSPA8, HSPB1, HSPD1, IDH2, IMMT, IQGAP1, ITPRID2, ITSN2, JAKMIP2, KCNAB1, KRT1, KRT10, KRT14, KRT2, KRT5, KRT6A, KRT9, KTN1, LDHB, LGALS1, LGALS3BP, LIMA1, LUC7L2, MAGED1, MAP4, MBP, MOGS, MTHFD1, MTMR6, MYH10, MYH9, MYL6, MYL9, MYO1B, MYO1C, MYO1D, MYO5A, MYO6, NEB, NEFL, NEXN, NNT, NPM1, NUCLEOLIN, P4HB, PAEP, PALLD, PC, PCBP1, PDIA3, PDIA4, PDIA6, PFN1, PGK1, PHB2, PKM, PLEC, PPIB, PPL, PRDX2, PTMS, PTPRR, PWP1, RAB1A, RALA, RALY, RAP1B, RBM39, RBMS2, RBMX, RP9, RPA1, RPA2, RPL12, RPL17, RPL18, RPL22, RPL24, RPL26, RPL27A, RPL30, RPL31, RPL34, RPL37, RPL4, RPLP0, RPN1, RPS13, RPS14, RPS18, RPS19, RPS2, RPS25, RPS3, RPS6, RPS9, RRP15, SEC61A1, SEPTIN11, SERPINA1, SERPINH1, SFPQ, SI, SIRT2, SLC25A6, SLC66A2, SNCA, SOD1, SPTAN1, SREK1IP1, SSBP1, STOML2, SUB1, SVIL, SYNCRIP, TAGLN, TF, THBS1, THRAP3, TIAM2, TMED9, TMEM43, TMEM52B, TMOD2, TMOD3, TMSB4X, TOMM22, TOP3A, TPI1, TPM1, TPM3, TUBA1C, TUBB2A, TUBB3, TUBB4A, TUFM, U2AF2, UBA1, UCHL1, UQCRC1, VCAN, VCL, VIM, WDFY1, WDR76, XRCC5, YBX1, YWHAQ, YWHAZ, ZC3HAV1, ZCCHC17, ZNF235
Column: 18_2023_4975_MOESM2_ESM.xlsx-circSERPINE2_probes-Gene_Symbol
Caption: circSERPINE2 in MSCs, further verifying the specificity of the binding (Fig. 3F and Fig. **S2**)  Supplementary file2 (XLSX 183 KB)

Genes (394): A2M, ABCB8, ACAA2, ACACA, ACACB, ACTA2, ACTB, ACTG1, ACTN1, ACTN4, ACTR2, ACTR3, ADD1, AGT, AHCY, AHNAK, AKR1B1, AKT2, ALB, ALDH4A1, ALDOA, AMOTL2, ANPEP, ANXA1, ANXA2, ANXA5, ANXA6, AP2A1, APOB, APOBEC3C, APOL2, ARF3, ARGLU1, ARL6IP4, ARPC1A, ARPC1B, ARPC2, ARPC3, ARPC4, ARPC5, ARPC5L, ATAD3B, ATP1A1, ATP1A3, ATP5F1A, ATP5F1B, ATP6V1A, BSN, C1orf35, C3, CALD1, CAP1, CAPZA1, CAPZA2, CCT8, CD81, CEBPB, CEP63, CFAP263, CFH, CFL1, CKAP4, CLIC4, CLPX, CLTC, CNN3, COG4, COL1A1, COL1A2, COL6A1, COL6A2, COL6A3, CRYAB, CRYZ, CST3, CTSD, CYB5R3, DCD, DDAH1, DDOST, DDX1, DDX17, DDX19B, DDX51, DECR1, DES, DHX9, DNM1, DPYSL2, DPYSL3, DSP, DYNC1H1, ECH1, EDIL3, EEF1A1, EEF1D, EEF2, EIF3D, EIF4A1, EIF4ENIF1, ENO1, ENTHD1, EPS8L2, ESD, ESRRB, F2, FABP5, FABP7, FASN, FAU, FBL, FBN1, FKBP1A, FLG2, FLNA, FLNB, FSCN1, GANAB, GAPDH, GDI2, GFAP, GFPT1, GJA1, GLUD1, GNB1, GNB4, GOT2, GPD2, GPI, GPR39, GSN, GSTK1, GSTP1, H2AC25, H2AZ2, H2BC21, HADH, HADHA, HBB, HDGF, HDHD2, HDLBP, HINT1, HLA-C, HMGB1, HMGN3, HNRNPA0, HNRNPA1L2, HNRNPA2B1, HNRNPA3, HNRNPAB, HNRNPH1, HNRNPH2, HNRNPM, HPX, HRNR, HSD17B4, HSP90AA1, HSP90AB1, HSP90B1, HSPA2, HSPA5, HSPA8, HSPA9, HSPB1, HSPD1, HSPG2, IDH2, ILF2, IMMT, IPO5, IQGAP1, ITGB1, ITSN2, JAKMIP2, KRT1, KRT10, KRT14, KRT16, KRT17, KRT2, KRT5, KRT6A, KRT6B, KRT8, KRT9, KTN1, LDHA, LGALS1, LGALS3BP, LIMA1, LMAN2, LMNA, LMNB1, LUC7L2, MAOB, MAP4, MAP7D2, MARCKSL1, MAST2, MBP, MCCC1, MCCC2, MMP14, MOGS, MSN, MTHFD1, MVP, MYH10, MYH9, MYL6, MYO1B, MYO1C, MYO1D, MYO1E, MYO5A, MYO6, NAMPT, NAP1L1, NCSTN, NEFH, NEFL, NES, NEXN, NNT, NPM1, NUCLEOLIN, P4HB, PABPN1, PAEP, PAK2, PC, PCBP1, PCBP2, PCCA, PCCB, PDIA3, PDIA4, PDIA6, PFN1, PGD, PGK1, PGM1, PHB2, PHGDH, PIP4K2B, PKM, PLEC, PLP1, POSTN, PPIA, PPIB, PPIE, PPL, PPP1CB, PRDX1, PRDX2, PRDX3, PRDX4, PRDX6, PRKDC, PROS1, PSMA2, PSMA5, PSMB6, PTMS, PTN, PXDN, RAB1A, RBM39, RBM4B, RBMS2, RCC2, RHOQ, RMI1, RNH1, RPA1, RPA2, RPA3, RPL10, RPL11, RPL13, RPL14, RPL17, RPL18, RPL23, RPL23A, RPL24, RPL27A, RPL3, RPL30, RPL35A, RPL4, RPL5, RPL7A, RPL8, RPLP0, RPLP2, RPN1, RPN2, RPS10, RPS12, RPS14, RPS18, RPS19, RPS3, RPS3A, RPS4X, RPS6, RTN4, S100B, SAR1A, SDF4, SEC61A1, SEPTIN11, SEPTIN8, SERPINA1, SERPINA3, SERPINH1, SF3A3, SH3BGRL3, SH3RF1, SLC25A3, SLC25A6, SLFN11, SMC1A, SNCA, SOD1, SPARC, SPATS2L, SPINK5, SPTAN1, SREK1IP1, SRSF1, SSBP1, STOML2, SUB1, SVIL, SYNCRIP, TAGLN2, TEF, TF, TGFBI, TGM3, THBS1, TKT, TLN1, TMED10, TMED3, TMED9, TMEM43, TMSB4X, TOLLIP, TOMM22, TOP3A, TPI1, TPM1, TPM3, TPM4, TPT1, TRIM2, TTR, TUBA1A, TUBA1C, TUBB2A, TUBB3, TUBB4B, TUFM, TXN, TXNDC5, TXNL1, U2AF2, UBA1, UBE2D1, UCHL1, UGDH, URB1, UVRAG, VCAN, VCL, VCP, VDAC1, VDAC3, VIM, VPS26B, WDFY1, WDR43, XRCC5, XXYLT1, YWHAH, YWHAQ, YWHAZ, ZCCHC17, ZNF235
Column: 18_2023_4975_MOESM2_ESM.xlsx-antisense_probes-Gene_Symbol
Caption: circSERPINE2 in MSCs, further verifying the specificity of the binding (Fig. 3F and Fig. **S2**)  Supplementary file2 (XLSX 183 KB)

Genes (70): ACAD8, AGAP3, ANKRD42, ARF4, ARHGDIA, ATP10D, ATP1A2, CAPN2, CAPZB, CASP14, CCT6A, CEP72, CNN2, CSDE1, DBN1, DSG1, EIF5AL1, FAM120A, FBH1, FBXL14, FH, GAPVD1, GON4L, GSDMD, H1-5, HLA-A, HNRNPC, HNRNPL, ITPRID2, KCNAB1, LDHB, MAGED1, MTMR6, MYL9, NEB, PALLD, PTPRR, PWP1, RALA, RALY, RAP1B, RBMX, RP9, RPL12, RPL22, RPL26, RPL31, RPL34, RPL37, RPS13, RPS2, RPS25, RPS9, RRP15, SFPQ, SI, SIRT2, SLC66A2, TAGLN, THRAP3, TIAM2, TMEM52B, TMOD2, TMOD3, TUBA3D, TUBB4A, UQCRC1, WDR76, YBX1, ZC3HAV1
Column: 18_2023_4975_MOESM2_ESM.xlsx-circSERPINE2_-_antisense-Gene_Symbol
Caption: circSERPINE2 in MSCs, further verifying the specificity of the binding (Fig. 3F and Fig. **S2**)  Supplementary file2 (XLSX 183 KB)

Genes (8): CSDE1, HNRNPC, HNRNPL, RALY, RBMX, SFPQ, YBX1, ZC3HAV1
Column: 18_2023_4975_MOESM2_ESM.xlsx-venn-Gene_Symbol
Caption: circSERPINE2 in MSCs, further verifying the specificity of the binding (Fig. 3F and Fig. **S2**)  Supplementary file2 (XLSX 183 KB)

Paper: PMC10575817
